Gene lists read by software from the paper's tables and supplementary files (Rummagene). Names were converted to human gene symbols, whatever the organism studied; row order is not kept.

Genes (267): NCAPG WDR62 ZGRF1 ZNF714 TEDC1 AURKB RECQL4 CDCA3 GGH NIF3L1 SGO1 CDK1 POC1A CDC20 TTK NDC80 SPC25 ZWILCH OIP5 XRCC1 ERCC6L PLK1 MCM4 CEP135 FANCG NUDT1 PSRC1 MAD2L1 MASTL CEP78 TOPBP1 ZWINT RUMY2 NCAPD3 KCNK5 CENPE FAAP24 KIF11 FANCI GINS1 FIRRM KIF14 DTL PLK4 CENPH TROAP NMU SCLT1 RUMY4 MCM2 GEN1 HMGB2 CDCA2 UBE2C LIN9 HJURP RHNO1 SASS6 DCK RNASEH2A ZNF367 DEPDC1 PARPBP KIF18A TRAIP CDC25A HMMR ATAD5 C5orf34 CIT NEIL3 CEP55 EXO1 SUV39H1 ASPM E2F2 DIAPH3 DLGAP5 MIS18A POLA1 KNTC1 RRM1 MELK CIP2A BRIP1 CDCA5 ESCO2 CDC6 RAD54B CCDC77 SACK1D KIF20A NEK2 BUB1B KIF2C CDCA8 NSD2 TUBD1 SMC4 IQGAP3 RFC4 INIP MCM8 CHTF18 POLE CENPO POLA2 SUV39H2 PSMC3IP KIF23 GSTCD CCDC18 ITGB3BP RAD51AP1 PIGK E2F1 MND1 KNSTRN KIF22 CENPU DBF4B C4orf46 FANCB CENPF FANCA TONSL AURKA CENPQ H2AX HMGB1 CENPA MTBP FOXRED1 POLD1 PRIM2 RUMY1 ARHGEF39 DNA2 POLQ CDC25C UBE2T KIF4B ACD XRCC3 MYBL2 FOXM1 PRC1 ARHGAP11A BLM DEPDC1B RFC3 BUB1 SKA1 CENPN NCAPH DSN1 ECT2 CKS2 RACGAP1 CKAP2L ORC6 CHEK1 E2F8 NUSAP1 RTTN H2AZ1 PRR11 ASF1B ZNF92 KIF24 GPSM2 STIL MCM5 ESPL1 RAD51 ZNF695 CEP152 CHAF1A KIF18B PBK HASPIN CPAP MCM3 ORC1 C18orf54 CCDC150 CCNB2 GINS2 KIF4A PIF1 MCM10 SPC24 CCNA2 DSCC1 KIF20B TIMELESS RFC5 PIMREG BORA FANCD2 MYBL1 ORC3 GTSE1 DDX11 SLC25A10 KIFC1 UNG CDT1 SPDL1 GMNN NCAPG2 TACC3 KNL1 RAD54L SGO2 SPAG5 DDIAS G2E3 CENPM CDC45 NEMP1 CEP295 BIRC5 NUP93 WEE1 SHCBP1 TPX2 PKMYT1 MIS18BP1 CENPI ATAD2 NUF2 WBP11 TOP2A NCAPD2 SMC2 KIF15 CENPW NUP107 MKI67 CENPK TICRR TRIP13 XRCC2 VRK1 TCF19 LSM5 MTFR2 CENPL DTYMK DCLRE1B FEN1 GINS4 INCENP AUNIP SKA3 BRCA1 ANLN TK1 TEDC2 LRR1 RAD18 PPIH EME1 CCNB1 ZNF107 CEP72
Column: media-5.xlsx-LIN37_Uxa_et_al_2019-ENSG

Genes (268): FOXRED1 XRCC1 TRIP13 GINS2 RNASEH2A INIP KIF20B DEPDC1B MND1 KIF4A SKA1 HJURP TROAP RACGAP1 ZNF92 TOPBP1 FOXM1 CKS2 CKAP2L EME1 BIRC5 NEK2 KNL1 DDIAS ORC1 SLC25A10 EXO1 PSRC1 ITGB3BP MCM2 HMGB2 CEP135 ATAD2 HMMR KIF15 E2F8 TEDC2 CDC25C KIF11 RFC3 SPC25 CENPQ AUNIP WEE1 SGO1 SMC4 SHCBP1 XRCC3 INCENP TONSL NUP107 PIGK GSTCD CCDC150 RRM1 DCK NEMP1 CPAP GTSE1 PKMYT1 H2AZ1 FAAP24 KIF23 ESPL1 CCNB1 NIF3L1 BUB1 MYBL2 GGH CENPN RTTN KIF2C NEIL3 CEP72 GEN1 STIL CEP55 DDX11 POLA2 ERCC6L RUMY1 H2AX PIF1 TRAIP C5orf34 DLGAP5 KNTC1 GINS4 ARHGEF39 CCDC77 KIF24 CIT DSCC1 CHEK1 CENPK PRC1 MIS18A ESCO2 RAD51 KIF14 MAD2L1 ZNF695 CDT1 CENPF CENPU TIMELESS FANCB RHNO1 XRCC2 CENPE DIAPH3 UNG MTBP CCDC18 SUV39H2 POLE PARPBP VRK1 E2F2 RAD54L CENPM KIFC1 CEP152 BLM NCAPH SKA3 CDC20 CEP295 RAD54B KNSTRN SCLT1 DBF4B ARHGAP11B DTYMK FANCD2 TCF19 ZNF107 SPC24 POLD1 TOP2A MELK RAD51AP1 PRR11 ZNF714 BRCA1 CENPO UBE2C SACK1D ASF1B ANLN CIP2A MCM8 KCNK5 CDCA5 CENPI TUBD1 KIF18B ASPM SMC2 UBE2T HMGB1 MCM10 G2E3 KIF18A ORC3 CCNA2 GMNN CDCA8 SPAG5 CDCA2 NUSAP1 FEN1 CENPH DNA2 FANCA SUV39H1 DCLRE1B CHAF1A FANCG NSD2 AURKA SGO2 PLK4 RFC4 RECQL4 CENPW ECT2 PIMREG CENPA ZWINT ZWILCH TTK CDC6 NUDT1 DSN1 TK1 DTL LSM5 KIF22 ARHGAP11A NUP93 TICRR GPSM2 MASTL TACC3 MIS18BP1 PSMC3IP AURKB TPX2 MKI67 ZNF367 NCAPD3 MYBL1 ATAD5 PPIH ZGRF1 MCM4 MCM3 HASPIN NCAPG E2F1 RAD18 WBP11 NUF2 PLK1 DEPDC1 CDCA3 KIF20A CDC45 RUMY4 POLA1 NDC80 PBK MCM5 SASS6 POC1A CEP78 KIF4B LRR1 BRIP1 PRIM2 NCAPG2 C18orf54 LIN9 BUB1B RFC5 BORA FANCI C4orf46 OIP5 ACD CCNB2 ORC6 CHTF18 CDK1 CENPL MTFR2 WDR62 IQGAP3 SPDL1 GINS1 CDC25A RUMY2 POLQ NCAPD2 TEDC1 FIRRM NMU
Column: media-5.xlsx-LIN37_Uxa_et_al_2019-genename

Genes (57): GINS1 CIT ATAD5 CEP55 RTTN PRIM2 CDCA5 RAD54L STIL FANCG POLQ ESPL1 CENPE WEE1 HJURP CHAF1A KNTC1 PBK TACC3 CENPW ACD RRM1 RACGAP1 DIAPH3 RHNO1 KIF18B POLE CENPQ TOP2A CCNB1 FOXRED1 CEP152 SUV39H1 E2F2 E2F8 H2AX TRAIP PIGK CENPF HASPIN MELK CDCA8 AURKA TPX2 ATAD2 TICRR UBE2T OIP5 KIF20A PLK4 SGO2 MCM5 INCENP NEMP1 DBF4B ZWINT POLA2
Column: media-5.xlsx-up_in_LIN37_and_SIN3AB-ensembl_no_ver; media-5.xlsx-up_in_LIN37_and_SIN3AB-symbol

Genes (108): FAM111B XRCC2 RAD51 MCM8 CENPU MCM7 RPA3 POLE RFC4 UBE2T MCM3 MCM2 CDC6 RAD54B DHFR TMEM143 FIGNL1 ZNF367 BLM DNA2 KNTC1 MASTL ESCO2 RECQL4 CDCA7 DTL PRIM2 WDHD1 DCLRE1B CDT1 BRCA1 PASK TLR3 TEDC2 GMNN E2F7 RBL1 CHEK1 NDRG4 GABRQ CEMIP2 PSMC3IP BARD1 SHMT1 PKMYT1 E2F1 RFC3 CENPM H2BC11 RAD18 FEN1 ORC1 EXO1 LRP10 CDKN1C RCCD1 TCF19 FSBP UHRF1 MCM6 POLA2 ATAD2 MCM10 NUP43 CHAF1A TOPBP1 ASF1B FANCI UNG MCM4 POLE2 RRAD PCLAF CDC25A GINS2 RFC2 CDCA5 CDC7 ZWINT CENPQ CEP295 DSCC1 CHST6 DSN1 PBX3 FANCG HELLS GRHL3 DDX11 ZGRF1 GJB4 CLSPN E2F2 MYB RAD51AP1 DDIAS E2F8 RAD54L DUT TYMS CHAF1B HCN3 CRIP2 RRM2 CCDC14 GINS3 MCM5 BRIP1
Column: media-4.xlsx-Sheet1-Barrett_et_al_Suppl_Table_S3
Caption: et al., 2022. We selected a set of 109 G1/S and 132 G2/M genes (**Suppl. Tab. 3**)  Suppl. Table S3: G1/S, G2/M, and non-DREAM/non-cell cycle regulated control genes selected to generate Fig. 1

Genes (132): CKS2 MND1 BUB1B CCNA2 POLQ PTTG1 TTK ANLN PSRC1 SHCBP1 KIF11 KNSTRN KIF20B CCNB2 RUMY4 CEP55 CENPA TUBD1 WDR62 NET1 RHNO1 WEE1 NCAPG LIN9 RUMY2 CEP135 RACGAP1 CDC25C SPAG5 KIF15 NSD2 PLK1 HMMR SMC4 BORA DEPDC1B HMGB2 G2E3 GAS2L3 PIMREG INCENP SACK1D DLGAP5 KIF18B UBE2C ZWILCH NEIL3 KNL1 RUMY1 PIF1 CENPF ESPL1 FANCD2 DBF4B NEK2 KIF18A TPX2 CDCA3 OIP5 CIP2A FBXO5 PRC1 FOXM1 DBF4 BUB1 STIL TRAIP NDC80 CDKN3 ITGB3BP IQGAP3 MELK CDCA8 AURKA NMU CIT PBK KIF2C NUP37 KIF22 GTSE1 CKS1B MAD2L1 SPC25 TRIP13 VRK1 CCNB1 NUSAP1 KIFC1 TOP2A GPSM2 BIRC5 TROAP MKI67 CKAP2L SGO1 ECT2 APOBEC3B KIF14 TACC3 ASPM TIMELESS CDK1 REXO5 CENPE DTYMK NCAPD3 P2RY2 NCAPH CDC20 SNN KIF20A PTTG2 SKA1 CCNF PLK4 TICRR ARHGAP11B ARHGEF39 SPDL1 SGO2 TTF2 DNMT3B AURKB DEPDC1 ARHGAP11A NUF2 CDCA2 HJURP KIF4A KIF23 CENPL
Column: media-4.xlsx-Sheet1-Unnamed_1
Caption: et al., 2022. We selected a set of 109 G1/S and 132 G2/M genes (**Suppl. Tab. 3**)  Suppl. Table S3: G1/S, G2/M, and non-DREAM/non-cell cycle regulated control genes selected to generate Fig. 1

Paper: PMC10634886 (part 4 of 4)
